Paper: PMC3572579
Gene lists read by software from the paper's tables and supplementary files (Rummagene). Names were converted to human gene symbols, whatever the organism studied; row order is not kept.

Column: ajpa0150-0133-sd1.docx-0-Partition
Genes (11): MT-ATP6, MT-ATP8, MT-CO1, MT-CO2, MT-CO3, MT-ND1, MT-ND2, MT-ND3, MT-ND4, MT-ND4L, MT-ND5
